Paper: PMC10875002
Gene lists read by software from the paper's tables and supplementary files (Rummagene). Names were converted to human gene symbols, whatever the organism studied; row order is not kept.

Column: Table1.XLSX-PurIST-Unnamed_0
Genes (16): ANXA10 BCAR3 CLDN18 CLMB CLRN3 DDC GATA6 GPR87 ITGA3 KRT5 KRT6A LGALS4 PTGES REG4 S100A2 SLC40A1
